Source: Rummagene, which extracts columns of genes from supplementary tables. Genes are given as human symbols even where the study used another organism, and not in the table's order.

Genes (6): TRPC1 TRPC3 TRPC4 TRPC5 TRPC6 TRPC7
Column: BMRI2014-739494.pdf-5-Unnamed_0

Paper: PMC4119920
